Paper: PMC3510444
Gene lists read by software from the paper's tables and supplementary files (Rummagene). Names were converted to human gene symbols, whatever the organism studied; row order is not kept.

Column: main.nxml--Unnamed_0
Caption: and NEDD8 (58%), which suggests that certain ATG8 orthologs may have acquired specific functions (**Table 1**)  Pairwise Identities/Similarities of Human ATG8 Orthologs, Ubiquitin, and NEDD8 in PercentLC3ALC3BLC3CGABARAPGABARAPL1GABARAPL2Ubiquitin
Genes (6): GABARAPL2, GABARAPL1, MAP1LC3A, MAP1LC3B, MAP1LC3C, GABARAP
